Paper: PMC5217507
Gene lists read by software from the paper's tables and supplementary files (Rummagene). Names were converted to human gene symbols, whatever the organism studied; row order is not kept.

Column: lctt-5-011.nxml--Gene_and_tumor_number
Caption: Taqman assays per RNA sample set. Genes analyzed and assays used are outlined in **Table 2**  Summary of DNA repair genes analyzed with their average fold changes and P-valuesNucleotide excision repairXPADDB1DDB2ERCC1ERCC2ERCC3XPFXPGXPCRPA1RPA2Homologous recombinationRAD51RAD52BRCA1BRCA2EME1MUS81Nonhomologous end-joiningArtemisDNAPKXRCC5XRCC6ATMATRLigase IV
Genes (6): EME1 BRCA1 RAD51 BRCA2 MUS81 RAD52
